Source: Rummagene, which extracts columns of genes from supplementary tables. Genes are given as human symbols even where the study used another organism, and not in the table's order.

Genes (10): C12orf57, C2, C3, C4A, C5, C6, C7, C9, PLAC8, SUPT20H
Column: mmc1.docx-0-ID
Caption: Multimedia component 1

Genes (24): BMP4, CSF3, CXCL1, CXCL3, CXCL5, CXCL6, FLT1, HLA-B, IL12B, IL12RB2, IL18RAP, IL19, IL1A, IL1B, IL24, IL2RA, IL6, MET, ROBO1, SEMA3D, SSTR2, TGFA, TNFRSF1B, VDR
Column: mmc1.docx-3-Symbol
Caption: Multimedia component 1

Paper: PMC7832135
